Paper: PMC13496286
Gene lists read by software from the paper's tables and supplementary files (Rummagene). Names were converted to human gene symbols, whatever the organism studied; row order is not kept.

Column: ADVS-9999-e77349-s002.pdf-27-Protein_ID; ADVS-13-e77349-s002.pdf-27-Protein_ID
Genes (5): SMURF2, FBXL6, IBTK, BTBD1, FBXW2
